Gene lists read by software from the paper's tables and supplementary files (Rummagene). Names were converted to human gene symbols, whatever the organism studied; row order is not kept.

Genes (11): MET, AKT2, AKT1, FLT1, KDR, PDGFRA, PIK3CB, KIT, PIK3CA, PDGFRB, EGFR
Column: v1.xml-Table_3-Gene

Paper: PMC3791171
